Paper: PMC4937852
Source: Rummagene, which extracts columns of genes from supplementary tables. Genes are given as human symbols even where the study used another organism, and not in the table's order.

Column: ehp.1509728.nxml--Abbreviation
Caption: SIRT1 expression was significantly correlated with telomere length, mtDNA content, and annual PM2.5 exposure (**Table 3**)  Pearson correlation matrix between leukocyte telomere length, mtDNA content, the studied candidate genes, and annual PM2.5 exposuremtDNA contentSIRT1PPARGC1ANRF1TP53PPARGC1BNFE2L2Annual PM2.5 exposure*p < 0.05; **p < 0.01; ***p < 0.001.
Genes (8): PPARGC1B, TP53, PPARGC1A, NRF1, SIRT1, NFE2L2, HPRT1, YWHAZ

Column: ehp.1509728.nxml--Unnamed_0
Genes (6): SIRT1, NRF1, PPARGC1A, NFE2L2, TP53, PPARGC1B
